Gene lists read by software from the paper's tables and supplementary files (Rummagene). Names were converted to human gene symbols, whatever the organism studied; row order is not kept.

Genes (5): CD68, ELANE, FUT4, IL17A, IL17RA
Column: pone.0184841.s004.docx-0-Antigen
Caption: Full description of immunohistochemistry protocols is provided in **S2 File**  Table A in S2 File: Details of antibodies used in immunohistochemistry. Table B in S2 File: Details of primers used for quantitative reverse transcriptase PCR.(DOCX)  Click here for additional data file

Paper: PMC5607173
